Paper: PMC6184420
Gene lists read by software from the paper's tables and supplementary files (Rummagene). Names were converted to human gene symbols, whatever the organism studied; row order is not kept.

Column: ery291_suppl_data_s11.xlsx-Sheet1-Unnamed_8; ery291_suppl_data_s8.xlsx-gene_annotion_of_darkslateblue-Unnamed_7; ery291_suppl_data_s8.xlsx-gene_annotion_of_darkmagenta-Unnamed_7; ery291_suppl_data_s8.xlsx-gene_annotion_of_antiquewhite-Unnamed_7; ery291_suppl_data_s8.xlsx-gene_annotion_of_greenyellow-Unnamed_7; and 11 more
Caption: 30 to 2155 among the tissues, and altogether 2361 DEGs were found in soybeans (**Supplementary Dataset S11**)  Click here for additional data file
Genes (8): C7, C3, C5, C9, C2, C12orf57, C4A, C6

Column: ery291_suppl_data_s13.xlsx-sheet1-Unnamed_13; ery291_suppl_data_s8.xlsx-gene_annotion_of_floralwhite-Unnamed_7
Caption: DEGs are predicted to play multiple roles including regulating cell division and seed development (**Supplementary Dataset S13**)  Click here for additional data file
Genes (6): C7, C9, C3, C2, C5, C6

Column: ery291_suppl_data_s8.xlsx-gene_annotion_of_darkgreen-Unnamed_7
Caption: gene numbers in these modules ranged from 79 (darkolivergreen2) to 8293 (darkslateblue) (Fig. 3B; **Supplementary Dataset S8**)  Click here for additional data file
Genes (7): C12orf57, C9, C3, C6, C7, C5, C4A

Column: ery291_suppl_data_s8.xlsx-gene_annotion_of_darkolvegreen4-Unnamed_7
Caption: gene numbers in these modules ranged from 79 (darkolivergreen2) to 8293 (darkslateblue) (Fig. 3B; **Supplementary Dataset S8**)  Click here for additional data file
Genes (7): C4A, C7, C6, C3, C5, C9, C2

Column: ery291_suppl_data_s8.xlsx-gene_annotion_of_darkseagreen3-Unnamed_7; ery291_suppl_data_s8.xlsx-gene_annotion_of_firebrck4-Unnamed_7
Caption: gene numbers in these modules ranged from 79 (darkolivergreen2) to 8293 (darkslateblue) (Fig. 3B; **Supplementary Dataset S8**)  Click here for additional data file
Genes (7): C9, C12orf57, C2, C3, C7, C5, C6

Column: ery291_suppl_data_s8.xlsx-gene_annotion_of_mediumorchid-Unnamed_7
Caption: gene numbers in these modules ranged from 79 (darkolivergreen2) to 8293 (darkslateblue) (Fig. 3B; **Supplementary Dataset S8**)  Click here for additional data file
Genes (6): C3, C9, C4A, C2, C6, C5
